Gene lists read by software from the paper's tables and supplementary files (Rummagene). Names were converted to human gene symbols, whatever the organism studied; row order is not kept.

Genes (6): CD28 CD40 CD86 CTLA4 ICOS TNFSF13B
Column: 12936_2016_1350_MOESM4_ESM.docx-0-Gene; 12936_2016_1350_MOESM1_ESM.docx-0-Gene

Paper: PMC4891883
